Paper: PMC6063084
Source: Rummagene, which extracts columns of genes from supplementary tables. Genes are given as human symbols even where the study used another organism, and not in the table's order.

Column: mmc6.csv--Unnamed_0
Caption: the Human Immunology v2 panel (594 genes) with the addition of 30 DC-specific genes (**Table S5**)  Table S5. Gene Expression Data from Human Blood- and Culture-Derived DC Subsets, Related to Figures 6 and S5DC were sorted from the peripheral blood or from cultures of CD34+ progenitors with OP9 or OP9-DL1, and gene expression analyzed on the NanoString nCounter platform running Human Immunology_V2 panel plus 30 genes (detailed in methods). The Table includes log2-transformed normalized expression values. Genes expressed at a low level (< 24.8) in all samples are listed separately; these were removed before the principal component analysis
Genes (586): ABCB1 ABL1 ADA AHR AICDA AIRE APP ARG1 ARG2 ARHGDIB ASIP ATG10 ATG12 ATG16L1 ATG5 ATG7 ATM B2M B3GAT1 BATF BATF3 BAX BCAP31 BCL10 BCL2 BCL2L11 BCL3 BCL6 BID BLNK BST1 BST2 BTK BTLA C1QA C1QB C1QBP C1R C1S C2 C3 C4BPA C5 C6 C7 C8A C8B C8G C9 CAMP CARD9 CASP1 CASP10 CASP2 CASP3 CASP8 CCL11 CCL13 CCL15 CCL16 CCL17 CCL18 CCL19 CCL2 CCL20 CCL22 CCL23 CCL24 CCL26 CCL3 CCL4 CCL5 CCL7 CCL8 CCND3 CCR1 CCR10 CCR2 CCR5 CCR6 CCR7 CCR8 CCRL2 CD14 CD160 CD163 CD164 CD19 CD1A CD1C CD1D CD2 CD207 CD209 CD22 CD24 CD244 CD247 CD27 CD274 CD276 CD28 CD34 CD36 CD3D CD3E CD4 CD40 CD40LG CD44 CD46 CD48 CD5 CD53 CD55 CD58 CD59 CD6 CD7 CD70 CD74 CD79A CD79B CD80 CD81 CD82 CD83 CD86 CD8A CD8B CD9 CD96 CD99 CDH5 CDKN1A CEACAM1 CEACAM6 CEACAM8 CEBPB CFB CFD CFH CFI CFP CHUK CIITA CISH CLEC10A CLEC4A CLEC4E CLEC5A CLEC6A CLEC7A CLEC9A CLNK CLU CMKLR1 COBLL1 CR1 CR2 CRADD CSF1 CSF1R CSF2 CSF2RB CSF3R CTNNB1 CTSC CTSG CTSS CUL9 CX3CL1 CX3CR1 CXCL1 CXCL10 CXCL11 CXCL12 CXCL13 CXCL2 CXCL5 CXCL8 CXCL9 CXCR1 CXCR2 CXCR3 CXCR4 CXCR6 CYBB DBN1 DEFB1 DEFB103A DEFB103B DEFB4A DPP4 DUSP4 EBI3 EDNRB EGR1 EGR2 ELP1 ENTPD1 EOMES ETS1 F13A1 FADD FAS FCAR FCER1A FCER1G FCGR2A FCGR2B FCGRT FGD6 FKBP5 FLT3 FN1 FOXP3 FYN GATA3 GBP1 GBP5 GCSAM GFI1 GGT5 GNLY GP1BB GPI GPR183 GZMA GZMB GZMK HAMP HAVCR2 HFE HLA-A HLA-B HLA-C HLA-DMA HLA-DMB HLA-DOB HLA-DPA1 HLA-DPB1 HLA-DQA1 HLA-DQB1 HLA-DRA HLA-DRB1 HLA-DRB3 HRAS ICAM1 ICAM2 ICAM3 ICAM4 ICAM5 ICOS ICOSLG IDO1 IFI16 IFI35 IFIH1 IFIT2 IFITM1 IFNA2 IFNAR1 IFNAR2 IFNB1 IFNG IFNGR1 IFNL1 IFNL2 IGF2R IKBKB IKBKE IKBKG IKZF1 IKZF2 IKZF3 IL10 IL10RA IL11RA IL12A IL12B IL12RB1 IL13 IL13RA1 IL15 IL16 IL17A IL17B IL17F IL18 IL18R1 IL18RAP IL19 IL1A IL1B IL1R1 IL1R2 IL1RAP IL1RN IL2 IL20 IL21 IL21R IL22 IL22RA2 IL23A IL23R IL26 IL27 IL2RA IL2RB IL2RG IL3 IL32 IL33R IL36R IL4 IL4R IL5 IL6 IL6R IL6ST IL7 IL7R IL9 ILF3 IRAK1 IRAK2 IRAK3 IRAK4 IRF1 IRF3 IRF4 IRF5 IRF7 IRF8 IRGM ITGA2B ITGA4 ITGA5 ITGA6 ITGAE ITGAL ITGAM ITGAX ITGB1 ITGB2 ITLN1 ITLN2 JAK1 JAK2 JAK3 KCNJ2 KIR3DL1 KIR3DL2 KIR3DL3 KIT KLRB1 KLRC1 KLRC2 KLRC3 KLRC4 KLRD1 KLRF1 KLRF2 KLRG1 KLRG2 KLRK1 LAG3 LAIR1 LAMP3 LCK LCP2 LEF1 LGALS3 LIF LILRA1 LILRA2 LILRA3 LILRA4 LILRA5 LILRA6 LILRB1 LILRB2 LILRB3 LILRB4 LILRB5 LITAF LPAR2 LTA LTB4R LTB4R2 LTBR LTF LY96 LYVE1 MAF MAFF MALT1 MAP4K1 MAP4K2 MAP4K4 MAPK1 MAPK11 MAPK14 MAPKAPK2 MARCO MASP1 MASP2 MBL2 MBP MCEMP1 MCL1 MERTK MIF MME MR1 MRC1 MS4A1 MSR1 MUC1 MX1 MYD88 NCAM1 NCF4 NCR1 NDRG2 NFATC1 NFATC2 NFATC3 NFIL3 NFKB1 NFKB2 NFKBIA NFKBIZ NLRP3 NOD1 NOD2 NOS2 NOTCH1 NOTCH2 NT5E PACSIN1 PAX5 PDCD1 PDCD1LG2 PDCD2 PDGFB PDGFRB PECAM1 PIGR PLA2G2A PLA2G2E PLAAT4 PLAU PLAUR PML POLR1G POU2F2 PPARG PPBP PPM1N PRAM1 PRDM1 PRF1 PRKCD PSMB10 PSMB5 PSMB7 PSMB8 PSMB9 PSMC2 PSMD7 PTAFR PTGER4 PTGS2 PTK2 PTPN2 PTPN22 PTPN6 PYCARD RAF1 RAG1 RAG2 RELA RELB RORC RTRAF RUNX1 S100A12 S100A8 S100A9 S1PR1 SELE SELL SELPLG SERPING1 SH2D1A SIGIRR SKI SLAMF1 SLAMF6 SLAMF7 SLC2A1 SMAD3 SMAD5 SOCS1 SOCS3 SPP1 SRC STAT1 STAT2 STAT3 STAT4 STAT5A STAT5B STAT6 STING1 SYK TAGAP TAL1 TAP1 TAP2 TAPBP TBK1 TBX21 TCF4 TCF7 TFRC TGFB1 TGFBI TGFBR1 TGFBR2 THY1 TICAM1 TIGIT TIRAP TLR1 TLR2 TLR3 TLR4 TLR5 TLR7 TLR8 TLR9 TMEM14A TNF TNFAIP3 TNFAIP6 TNFRSF10C TNFRSF11A TNFRSF13B TNFRSF13C TNFRSF14 TNFRSF17 TNFRSF1B TNFRSF4 TNFRSF8 TNFRSF9 TNFSF10 TNFSF11 TNFSF12 TNFSF13B TNFSF15 TNFSF4 TNFSF8 TOLLIP TP53 TRAF1 TRAF2 TRAF3 TRAF4 TRAF5 TRAF6 TYK2 UBE2L3 UPK3A VCAM1 VTN XBP1 XCL1 XCR1 ZAP70 ZBTB16 ZBTB46 ZEB1
